Paper: PMC10827203
Gene lists read by software from the paper's tables and supplementary files (Rummagene). Names were converted to human gene symbols, whatever the organism studied; row order is not kept.

Column: nihpp-2024.01.18.575255v1.nxml-Table_1-Symbol
Genes (55): ABLIM1, ACTN1, ATXN2, BCL7B, CBLL1, CDC42BPB, CHTOP, CYFIP1, EIF4G2, FAM120A, FOXP1, HNRNPH3, IGF2BP3, ING2, IQGAP1, KDM2A, KLC1, KLC2, LEO1, MAP2, MAPRE2, MED26, NDUFA9, OGT, ORC5, PDCD11, PDLIM5, PLOD2, POLR2B, PPIB, PRPF40A, PTBP1, RAD21, RBM33, RFC1, RFC5, SAFB, SAFB2, SCAF8, SEPTIN7, SERBP1, SLC25A3, SMAD2, SMC1A, SMC4, SURF4, THOC3, TJP1, TPM1, TPM3, TRA2B, TRIP12, U2AF1, ZEB1, ZFC3H1

Column: nihpp-2024.01.18.575255v1.nxml-Table_2-Symbol
Genes (183): ABCF1, ABLIM1, ACTN4, AFG3L2, AHNAK, ALYREF, ANKRD17, ATAD3B, BAG2, BAZ1A, BAZ1B, BSG, BUB3, BYSL, C1QBP, CCAR2, CCDC86, CCT4, CCT5, CCT6A, CCT7, CCT8, CDC5L, CDK12, CHLSN, CHTOP, CLTC, CORO1C, CTNNB1, DAP3, DDX20, DDX24, DDX27, DDX31, DDX46, DDX47, DHX30, DIMT1, DKC1, DNAJA3, DNMT1, EEF1B2, EIF2S1, ELAVL1, EXOSC2, EXOSC4, FAM120A, FAU, FBL, FIP1L1, FXR1, G3BP2, GAPDH, GLYR1, GPATCH4, GRSF1, GRWD1, GTF3C2, H1-1, H1-10, H1-4, H2BC18, HNRNPDL, HNRNPH3, HNRNPM, HNRNPR, HNRNPUL1, HNRNPUL2, HP1BP3, IARS1, IGF2BP1, IGF2BP3, ILF2, ILF3, INIP, INTS9, ITPR1, KIF23, KIF4A, KLC2, KRT16, KRT19, KRT2, LARP4, LARP7, LSM12, MAP4, MAPK1, MBD2, MED26, MEPCE, MKI67, MOV10, MRPL10, MRPL53, MRPS14, MRPS22, MRPS23, MRPS27, MRPS31, MRPS34, MRPS9, MTDH, NAT10, NOC4L, NOP16, NOP2, NUFIP2, PABPN1, PAXBP1, PBRM1, PCBP1, PDCD11, PES1, PLRG1, POLR1G, PPIH, PRPF3, PRPF4, PRRC2B, PRRC2C, PSMC3, PTBP1, PTCD3, PUM1, PURA, RBM10, RBM14, RBM26, RBM7, RCC1, RFC1, RFC5, RNF213, RPL15, RPL37A, RPL5, RPS24, RPS28, RRP9, RSBN1L, RSL1D1, SDF2L1, SEC24B, SERBP1, SLC25A11, SLC25A3, SLC25A4, SMARCA4, SMARCC2, SMC4, SMN2, SNRPA, SNRPD2, SPIN1, SPOUT1, SPTAN1, SRP9, SRPK1, SRSF3, SRSF7, STRBP, SUPT16H, TAB1, TCP1, TMPO, TOP1, TPM1, TPM3, TRA2B, TRIP12, TRRAP, TUBB6, U2AF1, UBAP2L, UPF1, UTP20, WDR3, WDR5, WDR82, XRN1, ZC3H4, ZC3HAV1

Column: nihpp-2024.01.18.575255v1.nxml-Table_3-Symbol
Genes (51): ARID4A, ATXN1L, CCNK, CDK13, CHD7, CHTOP, CNOT7, CTCF, CUX1, EIF4A3, ETV6, FOXK2, FOXP1, HCFC2, HNRNPK, INTS3, INTS5, JUN, LEF1, LEO1, MAGOH, MBD3, MED24, MED26, MED30, MED6, NOC2L, OGT, PLK1, POLR2B, RAD21, RFC1, RPRD1B, SAFB, SAP30, SMAD2, SP3, SRSF11, STRN3, TAF13, TAF2, TAF7, TAF8, TCF20, TCF3, THOC3, TTF2, U2AF1, XPO1, ZEB1, ZMYND8

Column: nihpp-2024.01.18.575255v1.nxml-Table_4-Symbol
Genes (32): AQR, CACTIN, CDK13, EIF4A3, FUS, HNRNPH1, HNRNPH3, HNRNPK, ISY1, LUC7L3, MAGOH, NONO, POLR2B, PRPF39, PRPF40A, PRPF8, PTBP1, SCAF8, SF3A3, SMNDC1, SNRNP200, SNRNP40, SRSF11, SRSF2, THOC3, TRA2B, TTF2, U2AF1, USP39, WTAP, ZCCHC8, ZNF326

Column: nihpp-2024.01.18.575255v1.nxml-Table_5-Symbol
Genes (81): ALYREF, ARID4A, ASH2L, BRMS1, C1QBP, CDK12, CDKN2A, CGGBP1, CHTOP, CIC, CLP1, CPSF3, CPSF7, CREBBP, CTNNB1, DDX20, DNAJA3, DNMT1, EHMT2, FIP1L1, FOXP1, GATAD2A, GTF2H1, GTF2H3, GTF2H4, H1-4, H3C15, HDAC3, ILK, INO80, INTS9, LEO1, MBD2, MECP2, MED13, MED15, MED21, MED23, MED26, MEIS2, MTDH, NCOR1, NFYA, OGT, PABPN1, PAXBP1, PBX1, PCBP1, PCF11, POLDIP3, POLR2B, POLR2E, PSMC3, RAD21, RBM10, RBM14, RFC1, RNMT, SAFB, SETD2, SKIC8, SMAD2, SMAD5, SMARCA4, SMARCB1, SMARCC2, SQSTM1, SRRM1, SUDS3, SUPT16H, SUZ12, TARDBP, TGFB1I1, THOC3, TRIM33, TRPS1, U2AF1, UBE2I, WDR5, ZBTB7B, ZEB1

Column: nihpp-2024.01.18.575255v1.nxml-Table_6-Symbol
Genes (49): ALYREF, C1QBP, CCAR2, CDC5L, CDK12, CLP1, CPSF3, CPSF4, CPSF7, DDX20, DDX46, DDX47, DNAJC8, FIP1L1, HNRNPH3, HNRNPM, HNRNPR, HNRNPUL1, LSM3, PABPN1, PCBP1, PCF11, PLRG1, POLR2B, POLR2E, PPIH, PRPF3, PRPF38B, PRPF4, PRPF40A, PTBP1, PUF60, RAVER2, RBM10, RBM7, SCAF8, SMN2, SNRPA, SNRPD2, SRPK1, SRRM1, SRSF12, SRSF3, SRSF7, TARDBP, THOC3, TRA2B, TSLIG3B, U2AF1

Column: media-2.xlsx-RSV_Gag_Summary-Gene_Name
Genes (110): ARID4A, ARL8B, ASCC1, ASCC2, ATP1A1, ATP5PD, ATXN1L, BCAT1, BCL7A, BCL7B, C1D, CAMK2D, CANX, CAPZB, CCNK, CEP170, CLPTM1L, CNOT11, CNOT7, CRTAP, CSE1L, CYFIP1, DCAF7, DNAJC9, EIF4E, EXOSC1, FDPS, GBF1, HIP1, HSPA12A, IDH1, IGF2BP3, ING2, INTS3, IPO5, KCTD10, KIF5B, KLC4, LANCL2, LMO7, LRRC4C, LUC7L3, MAP2, MBD3, MED22, MED24, MED30, MGST1, MSMO1, MTHFD1L, MTMR1, MYCBP, MYL3, NDUFA5, NDUFA9, NDUFB3, NDUFB9, NDUFS2, NDUFS4, NDUFS8, NOB1, NPEPL1, NRK, NT5C2, OGT, OSBPL6, P4HA1, PDLIM7, PFDN2, PLOD2, PPP1R9B, PRKAG2, PRKCI, PRPF40A, PRPF8, PTPN1, RANBP10, RPL10A, RPL23, RPRD1B, RPS25, SACM1L, SAFB, SCARF2, SCFD1, SF3A3, SLC25A3, SMARCD1, SNRNP200, SNRNP40, SSBP1, STRN3, STT3B, SUGP1, SURF4, TDRD15, THBD, TMED10, TPM3, TSR1, U2AF1, UCHL5, USP46, VPS26A, WASHC4, WDR26, WTAP, XPO1, ZBTB10, ZMYND8

Column: media-3.xlsx-RSV_Gag_Dataset_2-DAVID_Names
Genes (212): AAAS, ABLIM1, ACTN1, AEN, AHCTF1, AQR, ATP5F1D, ATP5PD, ATXN2, BAP1, BICRA, C17orf75, CABIN1, CACTIN, CALM3, CAPZA1, CBLL1, CDC42BPA, CDC42BPB, CDK13, CDK19, CHD3, CHD7, CHD9, CHRAC1, CHTOP, CIRBP, CLASP1, CLIP2, CNN2, COL6A2, COXFA4, CP, CSRP1, CTCF, CTTN, CUX1, DBN1, DDB1, DHX29, DLG5, DOCK1, DPYSL3, DYNC1I2, DYNLL2, EEF2, EIF2S2, EIF4A2, EIF4A3, EIF4G2, EIF5A2, EIF5B, ELMO2, ELOA, ENOX2, ETV6, EXOSC3, FAM120A, FANCD2, FAR1, FNDC3A, FOXK2, FOXP1, FUS, G3BP1, GLG1, GLIPR2, GTPBP4, HCFC2, HDLBP, HIRA, HK2, HMGXB4, HNRNPH1, HNRNPH3, HNRNPK, HOOK3, HSPA12A, IGF2BP3, IGFBP4, INTS14, INTS15, INTS5, IQGAP1, ISY1, JMJD1C, JUN, KANSL1, KANSL3, KDM2A, KIF1B, KIFC1, KLC1, KLC2, KRR1, KTN1, LANCL2, LEF1, LEO1, LRWD1, MACF1, MAGOH, MAP3K7, MAP4K4, MAP7D3, MAPRE1, MAPRE2, MCM3, MCM3AP, MCRS1, MED13L, MED26, MED6, MIER1, MTA1, MYH9, NCAPD3, NCKAP1, NDUFS1, NF1, NOC2L, NOL10, NOL6, NONO, NPEPL1, NSA2, NUP37, NUP85, OGT, ORC5, OSBPL9, PDCD11, PDLIM5, PDLIM7, PDS5B, PHF10, PKM, PLEKHA5, PLK1, POLR2B, PPIB, PPP1CB, PPP1CC, PPP1R10, PRPF39, PTBP1, RAD21, RAD50, RANBP2, RBM19, RBM33, RECQL, RFC1, RFC5, RPL10L, RPL27, RPS29, RRP1B, RRP7A, SAFB2, SAP30, SAP30BP, SCAF8, SCARF2, SEPTIN7, SERBP1, SKA1, SLTM, SMAD2, SMC1A, SMC2, SMC4, SMG1, SMNDC1, SP3, SRSF11, SRSF2, SSBP1, SUMO1, SUN2, TAF13, TAF2, TAF7, TAF8, TBL3, TCF20, TCF3, THAP11, THAP12, THOC3, TJP1, TLE3, TMEM33, TOP3B, TPM1, TRA2B, TRIP12, TSSC4, TTF2, TUBA1A, U2AF1, USP39, UTP6, YARS2, ZCCHC8, ZEB1, ZFC3H1, ZFR2, ZFX, ZNF326, ZNF384, ZNF407

Column: media-3.xlsx-RSV_Gag_Dataset_2-Gene_names_red_is_human_homolog_-_removed_from_uniprot
Genes (189): AAAS, ABLIM1, ACTN1, AEN, AHCTF1, AQR, ATP5F1D, ATP5PD, ATXN2, BAP1, CABIN1, CACTIN, CAPZA1, CBLL1, CDC42BPA, CDC42BPB, CDK13, CDK19, CHD7, CHD9, CHRAC1, CHTOP, CLASP1, CLIP2, CNN2, COL6A2, COXFA4, CP, CSRP1, CTCF, CTTN, CUX1, DBN1, DDB1, DHX29, DLG5, DOCK1, DPYSL3, DYNC1I2, DYNLL2, EEF2, EIF2S2, EIF4A2, EIF4A3, EIF5A2, EIF5B, ELMO2, ELOA, ENOX2, ETV6, EXOSC3, FANCD2, FAR1, FOXK2, FOXP1, FUS, G3BP1, GLG1, GLIPR2, GTPBP4, HCFC2, HDLBP, HIRA, HK2, HMGXB4, HNRNPH1, HNRNPH3, HOOK3, HSPA12A, IGF2BP3, IGFBP4, INTS5, ISY1, JMJD1C, JUN, KANSL1, KANSL3, KDM2A, KIF1B, KIFC1, KLC1, KRR1, KTN1, LANCL2, LEF1, LEO1, LRWD1, MACF1, MAGOH, MAP3K7, MAP4K4, MAP7D3, MAPRE1, MAPRE2, MCM3, MCM3AP, MCRS1, MED13L, MED26, MED6, MIER1, MTA1, MYH9, NCAPD3, NCKAP1, NDUFS1, NOC2L, NOL10, NOL6, NONO, NPEPL1, NSA2, NUP37, NUP85, OGT, ORC5, OSBPL9, PDCD11, PDLIM5, PDLIM7, PDS5B, PLEKHA5, PLK1, POLR2B, PPIB, PPP1CB, PPP1CC, PRPF39, PTBP1, RAD21, RAD50, RBM19, RECQL, RFC1, RFC5, RPL10L, RPL27, RPS29, RRP1B, RRP7A, SAFB2, SAP30, SAP30BP, SCAF8, SCARF2, SEPTIN2, SEPTIN7, SERBP1, SKA1, SLTM, SMC1A, SMC2, SMC4, SMG1, SMNDC1, SRSF11, SRSF2, SSBP1, SUMO1, SUN2, TAF13, TAF2, TAF7, TAF8, TBL3, TCF20, TCF3, THAP11, THAP12, THOC3, TJP1, TLE3, TMEM33, TOP3B, TPM1, TRA2B, TRIP12, TSSC4, TTF2, U2AF1, UTP6, YARS2, ZCCHC8, ZEB1, ZFC3H1, ZFX, ZNF326, ZNF384, ZNF407

Column: media-4.xlsx-HIV_Gag_Summary-Gene_Name
Genes (283): AAR2, ABCD3, ABCF1, ABCF3, ACLY, ACOT9, ACTN4, ACTR1A, ADGRE5, ADSL, AFG3L2, AHNAK, AHNAK2, ANKRD17, AP2M1, ARID4B, ASPH, ATAD3B, ATXN2, BAG2, BAZ1B, BCL7B, BCL7C, BRMS1, BTAF1, BUB3, C1QBP, CARS2, CAVIN1, CBLL1, CCAR2, CCDC85C, CCT4, CCT6A, CCT7, CCT8, CDC42BPB, CDC5L, CDK11B, CDK12, CDKN2A, CIC, CIT, CLU, CLUH, CNOT6L, CNOT9, COPE, COPG1, CORO1C, CPSF3, CPSF4, CREBBP, CSNK2A2, CSRP2, CTNNB1, CYFIP1, DAP3, DDX24, DDX27, DDX47, DHX40, DIMT1, DKC1, DNAJA3, DNM2, DNMT1, DYNLT1, ECPAS, EHD4, EIF2S1, EIF3F, EIF4G2, ELAVL1, ELOC, EMC2, ERC1, ERP44, ETF1, EXOSC2, EXOSC4, FAM120A, FANCI, FARP1, FBL, FOXP1, FXR1, G3BP2, GALNT1, GAPDH, GATAD2A, GLYR1, GNB4, GRWD1, GSE1, GTF2H1, GTF2H3, GTF2H4, HDAC3, HELLS, HNRNPDL, HNRNPH3, HNRNPM, HNRNPUL1, HNRNPUL2, HP1BP3, HSD17B11, HSPB1, HUWE1, IARS1, IGF2BP1, IGF2BP3, IGF2R, ILF3, INIP, INTS11, INTS13, INTS14, INTS9, ITPR1, KDM2A, KIF14, KIF4A, KLC2, LARP7, LEO1, LPL, LSM12, LSM3, MAP2, MAP4, MCM4, MDN1, MED13, MED15, MED21, MED9, MEPCE, MINK1, MKI67, MLEC, MOV10, MRPL10, MRPS14, MRPS22, MRPS23, MRPS27, MRPS31, MRPS34, MRPS9, MYL9, MYO1C, NARS1, NAT10, NCAPG2, NCKIPSD, NDUFS3, NHP2, NNT, NOC4L, NOP16, NOP2, NUFIP2, NUP188, NUP98, OGT, ORC5, OSTC, PABPN1, PBRM1, PBX1, PCBP1, PDLIM5, PEG10, PES1, PIGK, PIGS, PIP4K2A, PIP4K2C, PLOD2, PLRG1, POLDIP3, POLR1G, POLR2E, PPIB, PPIH, PPIP5K2, PPP1CA, PRPF3, PRPF38B, PRPF4, PRRC2B, PRRC2C, PSMC3, PSMD2, PSMD5, PTBP1, PTCD3, PTDSS1, PUF60, PUM1, PURA, PXDN, PYCR1, RAD21, RAVER2, RBM10, RBM26, RFC1, RHOA, RING1, RIOX2, RNMT, RPL15, RPS27L, RSBN1L, SDF2L1, SEC13, SEC23A, SEC24B, SEPTIN10, SEPTIN7, SERBP1, SKIC2, SKIC8, SLC25A11, SLC25A13, SLC25A4, SMAD2, SMARCB1, SMARCC2, SMC1A, SMC4, SMN2, SNRPA, SNRPD2, SNTB2, SQSTM1, SRP9, SRRM1, SRSF3, SRSF7, STT3A, SURF4, SYMPK, TAB1, TCP1, TFRC, TGFB1I1, TGFBI, TGM2, THOC3, TIMM13, TMCO1, TMEM245, TMPO, TOP1, TPM1, TPM3, TPX2, TRAM1, TRIM33, TRIO, TRIP12, TRIP4, TRRAP, TSLIG3A, TSLIG3B, TUBB6, U2AF1, UBAP2L, UQCRQ, UTP20, VDAC1, VDAC2, VPS33A, WASHC4, WDR11, WDR3, WDR5, XRN1, ZC3H4, ZC3HAV1

Column: media-5.xlsx-HIV_Gag_Dataset_2-DAVID_names
Genes (189): ABLIM1, ACTN1, ALYREF, ARHGAP17, ARHGEF7, ASH2L, BAZ1A, BSG, BYSL, C6orf58, CALM2, CARS2, CCDC86, CCT5, CCT8, CD44, CENPF, CEPT1, CGGBP1, CHLSN, CHTOP, CIT, CLP1, CLTC, CMTR1, CPSF7, CTSG, CUL4A, DDX20, DDX24, DDX31, DDX46, DHX30, DHX34, DHX40, DIAPH3, DMBT1, DNAJC8, DNMT1, DPF2, EEF1B2, EHMT2, EIF2S1, ERC1, ERGIC1, FAU, FIP1L1, FXR1, GCC2, GPATCH4, GPX8, GRSF1, GTF3C2, H1-1, H1-10, H1-4, H2BC18, H3C15, HMG20B, HNRNPM, HNRNPR, HNRNPUL2, HSPB1, ILF2, ILK, IMP3, ING2, INO80, INTS13, IQGAP1, KIF14, KIF23, KLC1, KRT16, KRT19, KRT2, LARP4, MAPK1, MAPRE2, MBD2, MDN1, MECP2, MED13, MED23, MED26, MED28, MEIS2, MID1, MIDEAS, MKI67, MLLT3, MRPL10, MRPL53, MRPS34, MTDH, NCAPG2, NCOA5, NCOR1, NDUFA9, NDUFB10, NFYA, NGDN, NHERF2, NUFIP2, NUP210, ORC3, ORC5, PALLD, PAXBP1, PCF11, PDCD11, PIP4K2A, POLR2B, PPP1CA, PRKAR2A, PRPF40A, PYCR2, RAD18, RBM14, RBM33, RBM7, RCC1, RDX, RFC5, RHOA, RIF1, RNF213, RNMT, RPL37A, RPL5, RPS24, RPS28, RRP9, RSL1D1, RSRC2, SAFB, SAFB2, SCAF8, SEC13, SENP3, SEPTIN7, SERBP1, SETD1A, SETD2, SLC25A13, SLC25A3, SLC39A14, SMAD5, SMARCA4, SMARCD2, SMARCD3, SMC1A, SMC4, SMG9, SPATS2L, SPIN1, SPOUT1, SPTAN1, SRPK1, SRSF12, STIM1, STRBP, SUDS3, SUPT16H, SUZ12, TARDBP, TEX10, TJP1, TMPO, TPM2, TPM3, TRA2B, TRAP1, TRIP4, TRPS1, TSLIG3A, UBE2I, UPF1, URB1, URB2, USP36, VKORC1, WDR82, XRN1, ZBTB7B, ZEB1, ZFC3H1, ZG16B, ZNF24

Column: media-5.xlsx-HIV_Gag_Dataset_2-Gene_names
Genes (186): ABLIM1, ACTN1, ALYREF, ARHGAP17, ARHGEF7, ASH2L, BAZ1A, BSG, BYSL, C6orf58, CALM2, CARS2, CCDC86, CCT5, CCT8, CD44, CENPF, CEPT1, CGGBP1, CHLSN, CHTOP, CIT, CLP1, CLTC, CMTR1, CPSF7, CTSG, CUL4A, DDX20, DDX24, DDX31, DDX46, DHX30, DHX34, DHX40, DIAPH3, DMBT1, DNAJC8, DNMT1, DPF2, EEF1B2, EHMT2, EIF2S1, ERC1, ERGIC1, FAU, FXR1, GCC2, GPATCH4, GPX8, GRSF1, GTF3C2, H1-1, H1-10, H1-4, H2BC18, H3C15, HMG20B, HNRNPM, HNRNPR, HNRNPUL2, HSPB1, ILF2, IMP3, ING2, INO80, INTS13, IQGAP1, KIF14, KIF23, KLC1, KRT16, KRT19, KRT2, LARP4, MAPK1, MAPRE2, MBD2, MDN1, MECP2, MED13, MED23, MED26, MED28, MEIS2, MID1, MIDEAS, MKI67, MLLT3, MRPL10, MRPL53, MRPS34, MTDH, NCAPG2, NCOA5, NCOR1, NDUFA9, NDUFB10, NFYA, NGDN, NHERF2, NUFIP2, NUP210, ORC3, ORC5, PALLD, PAXBP1, PCF11, PDCD11, PIP4K2A, POLR2B, PPP1CA, PRKAR2A, PRPF40A, PYCR2, RAD18, RBM14, RBM33, RBM7, RCC1, RDX, RFC5, RHOA, RIF1, RNF213, RNMT, RPL37A, RPL5, RPS24, RPS28, RRP9, RSL1D1, RSRC2, SAFB, SCAF8, SEC13, SENP3, SEPTIN7, SERBP1, SETD1A, SETD2, SLC25A13, SLC25A3, SLC39A14, SMAD5, SMARCA4, SMARCD2, SMARCD3, SMC1A, SMC4, SMG9, SPATS2L, SPIN1, SPOUT1, SPTAN1, SRPK1, SRSF12, STIM1, STRBP, SUDS3, SUPT16H, SUZ12, TARDBP, TEX10, TJP1, TMPO, TPM2, TPM3, TRA2B, TRAP1, TRIP4, TRPS1, TSLIG3A, UBE2I, UPF1, URB1, URB2, USP36, VKORC1, WDR82, XRN1, ZBTB7B, ZEB1, ZFC3H1, ZG16B, ZNF24
